Gene lists read by software from the paper's tables and supplementary files (Rummagene). Names were converted to human gene symbols, whatever the organism studied; row order is not kept.

Genes (114): AIF1, ARHGAP15, BTLA, C1QA, C1QB, CCL5, CCR1, CCR2, CCR7, CD163, CD2, CD247, CD27, CD274, CD276, CD3D, CD40, CD40LG, CD48, CD53, CD70, CD74, CD86, CORO1A, CSF2RB, CTLA4, CTSS, CXCL10, CXCL11, CXCL9, DOCK2, EVI2B, FCER1G, FGL2, GBP1, GIMAP4, GIMAP5, GMFG, GZMA, GZMK, HCK, HCLS1, HHLA2, ICOS, ICOSLG, IDO1, IFI27, IFI30, IFI44, IFI44L, IFI6, IFIH1, IFIT1, IFIT3, IGL, IGLL1, IL10RA, IL2RG, IL7R, INPP5D, IRF1, IRF8, ISG15, ITGB2, ITK, KLRK1, LAIR1, LAPTM5, LCK, LCP2, LPXN, LST1, LTB, MNDA, MS4A4A, MS4A6A, MX1, NCF2, NCKAP1L, OAS1, OAS2, OAS3, PDCD1, PDCD1LG2, PIK3CD, PLAC8, POU2AF1, PRKCB, PSMB9, PTPRC, RAC2, RNASE6, RSAD2, SAMSN1, SASH3, SELL, SELPLG, SH2D1A, SLA, SLAMF1, SLC7A7, SLCO2B1, STAT1, STAT4, TAP1, TFEC, TMIGD2, TNFRSF18, TNFRSF4, TNFRSF9, TNFSF14, TRA, TYROBP, VTCN1
Column: Table_2.xlsx-Sheet1-Unnamed_0
Caption: costimulatory molecule, interferon, and TNF gene sets (33). Genes with concentrations are displayed in **Supplementary Table 3**  Click here for additional data file

Genes (13): ALKBH1, ALYREF, NOP2, NSUN2, NSUN3, NSUN4, NSUN5, NSUN7, TET1, TET2, TET3, TRDMT1, YBX1
Column: Table_1.xlsx-436_M5C_related_lnc_RNA-m6A
Caption: Pearson coefficient >0.4 and cox coefficient P<0.001. The m5C related lncRNAs were uploaded as **Supplementary Table 1**  Click here for additional data file

Paper: PMC9172585
